Paper: PMC10213341
Gene lists read by software from the paper's tables and supplementary files (Rummagene). Names were converted to human gene symbols, whatever the organism studied; row order is not kept.

Column: Data_Sheet_2.xlsx-Table_S2-Unnamed_3
Caption: Click here for additional data file
Genes (9): AKT1, BCAS3, CHPT1, MAF, RER1, RGS14, SLC23A1, SLC23A3, SNRPF
